Paper: PMC12250358
Gene lists read by software from the paper's tables and supplementary files (Rummagene). Names were converted to human gene symbols, whatever the organism studied; row order is not kept.

Column: ijms-26-06273.nxml-Table_2-Unnamed_0
Genes (7): BAK1, BAX, CD274, ERBB2, FAS, FASLG, STAT1
